Gene lists read by software from the paper's tables and supplementary files (Rummagene). Names were converted to human gene symbols, whatever the organism studied; row order is not kept.

Genes (13): FOXP3, GAPDH, IL10, IL2, ITGAE, LIN28A, MYH6, MYH7B, NANOG, NKX2-5, POU5F1, TGFB1, TNNT2
Column: 41598_2020_58126_MOESM1_ESM.docx-1-Gene_Name
Caption: positive for troponin T and alpha-actinin, indicating that they were iPSC-CMs (Fig. 1c, Movie **SI**)  SUPPLEMENTAL INFORMATION

Paper: PMC7067786
